Gene lists read by software from the paper's tables and supplementary files (Rummagene). Names were converted to human gene symbols, whatever the organism studied; row order is not kept.

Genes (412): ABCB8, ABCC3, ACADVL, ACAP1, ACTN3, ACTR1A, ADD1, AGAP3, AKIP1, AKR1A1, ALDOC, ALKBH5, AMIGO1, AMT, ANAPC5, AOC1, AP4M1, ARAP3, ARHGAP9, ARL3, ARRB1, AS3MT, ASGR1, ASGR2, ATP23, ATP5MK, ATP6V0A1, ATPAF1, ATPAF2, ATRIP, ATXN7L2, AVIL, B4GAT1, BANF1, BBS1, BECN1, BLM, BORCS7, BRCA1, BRI3BP, BRMS1, C12orf43, C20orf204, C5, CALHM2, CAMKK2, CAPN1, CARNS1, CAVIN1, CCDC17, CCNL1, CCR10, CCS, CD180, CDC25A, CDK12, CELSR2, CELSR3, CFAP276, CFAP45, CFAP58, CFL1, CHD3, CIB1, CLCC1, CLDN7, CLEC10A, CNPY4, CNTNAP1, CNTRL, CNTROB, COASY, COL17A1, COPS3, COPS6, COQ8A, CTSF, CTSW, CYB561D1, CYB5D1, CYP17A1, CYP4B1, DDIT3, DENND5A, DGAT2, DHRS13, DHX36, DHX37, DHX58, DIAPH1, DNAJC5, DOCK9, DOK7, DPP3, DRC3, DRG2, DVL2, EEF1A2, EEF1AKMT3, EFCAB14, EFEMP2, EHBP1L1, EIF2B2, EIF3B, EIF5A, ELAPOR1, ELP5, EPHB4, ERAL1, ERBB2, ETFA, FAAH, FAAP20, FAM193A, FAM89B, FBXL20, FCF1, FCHSD1, FCRL6, FIBP, FLOT2, FOXO3B, GAL3ST4, GDPD5, GGTA1, GID4, GIGYF1, GIMAP6, GIT1, GNAI3, GNAT2, GPC2, GPR18, GRK4, GSDMA, GSDMB, GSN, GSTM1, GSTM2, GSTM3, GSTM4, GSTM5, GSTO1, GSTO2, GUK1, H2AC25, HBEGF, HCAR3, HDDC3, HMG20A, HP, HPD, HSD17B1, IBA57, IKZF3, INTS1, IPO7, IQGAP1, ISCA2, ISL2, ITPRIP, JUP, KCNK7, KCNMB4, KCTD11, KDM6B, KDM7A, KLHDC8B, KLHL27, KLHL35, LAMTOR4, LGALS9, LGALS9C, LRCH4, LRFN4, LRPAP1, LRRC41, LRRC43, LTBP2, LTBP3, LXN, LYRM9, LYZ, MAD1L1, MAFK, MAN2A2, MAP3K11, MAP4, MARS1, MAST2, MAST4, MBD6, MBLAC1, MCF2L, MCM7, MED1, MED24, MEPCE, MICALL2, MIEN1, MKNK1, MLH3, MLX, MLXIP, MOB3C, MORN3, MOSPD3, MRM2, MRPL55, MUS81, MUTYH, NAA38, NAGLU, NASP, NBEAL2, NBR1, NDUFA2, NEMP1, NEURL4, NICN1, NME1, NME2, NME6, NOP14, NOS2, NOS3, NPC2, NRIP3, NSUN4, NT5C2, NT5C3B, NUDT1, NUFIP2, OASL, OBSCN, OPRL1, ORMDL3, P2RX4, P4HTM, PACS1, PARP12, PCCB, PCMTD2, PCNX3, PDZK1IP1, PEAK1, PEMT, PGAP3, PGF, PGM2L1, PHF19, PHF23, PIGM, PIGS, PIK3R3, PILRB, PIP4K2C, PLEKHH3, PLXNB1, POLA2, POLD3, POLDIP2, POMGNT1, PPDPF, PPP1R1B, PPP2R3A, PRC1, PRKCZ, PROCA1, PROX2, PRPF6, PSMC3IP, PSMD3, PSMG3, PSRC1, PSTPIP1, PVRIG, QRICH1, RAB14, RAB34, RAB3IP, RAI1, RASD1, RBMS2, RCCD1, RCE1, RCN2, RELL2, RGS12, RHOU, RIN1, RNASEH2C, RNF187, RNF34, RPS6KB2, RPS6KL1, RUNDC1, SAMD10, SARDH, SARS1, SBF2, SCAP, SCAPER, SCARB1, SCYL1, SERPINH1, SF3B2, SFR1, SFXN2, SH3PXD2A, SHISA5, SHMT1, SIPA1, SLC12A9, SLC16A11, SLC25A45, SLC35A4, SLC37A3, SLC46A1, SLC68A1, SLC75A1, SLK, SMCR8, SNX32, SNX33, SNX8, SPATA20, SPDYC, SPINK8, SRA1, SREBF1, STAG3, STARD3, STARD4, STAT3, STAT5A, STAT5B, STAT6, STK33, STMN3, STN1, SUFU, SWAP70, TAF13, TAF6, TAF7, TAGLN2, TBXAS1, TCEA2, TESK2, THRA, TLCD1, TM9SF2, TMA7, TMED10, TMEM106A, TMEM167B, TMEM176A, TMEM176B, TMEM184A, TMEM41B, TMEM69, TMEM88, TMEM9B, TNFSF12, TNFSF13, TNIP2, TOB1, TOP3A, TOP6BL, TPD52L2, TRAPPC14, TREX1, TRIM11, TRIM4, TRIM66, TRIM8, TSC22D4, TSPAN3, UBAC2, UBE2Q2, UCKL1, UFSP1, UNC45A, UQCRH, UTP18, UVRAG, VAT1, VEPH1, VPS33B, VSIG8, WBP1L, WDR47, WDR6, WEE1, WNT11, XRRA1, YEATS4, YIF1A, ZBTB46, ZCWPW1, ZFHX3, ZGPAT, ZKSCAN1, ZMAT2, ZNF143, ZNF385C, ZNF512B, ZNF589, ZNF624, ZSCAN21, ZSWIM7
Column: 41467_2022_33093_MOESM4_ESM.xlsx-Suppl_Data_8-Unnamed_16
Caption: the ARIC study cohorts (1897 AA and 758 EA participants). Approximately 66% (4912/7422), 84% (**3**)  Supplementary Data 1-9

Genes (411): ABCB8, ABCC3, ACADVL, ACAP1, ACTN3, ACTR1A, ADD1, AGAP3, AKIP1, AKR1A1, ALDOC, ALKBH5, AMIGO1, AMT, ANAPC5, AP4M1, ARAP3, ARHGAP9, ARL3, ARRB1, AS3MT, ASGR1, ASGR2, ATP23, ATP5MK, ATP6V0A1, ATPAF1, ATPAF2, ATRIP, ATXN7L2, AVIL, BANF1, BBS1, BECN1, BLM, BORCS7, BRCA1, BRI3BP, BRMS1, C12orf43, C20orf204, C5, CALHM2, CAMKK2, CAPN1, CARNS1, CAVIN1, CCDC163, CCDC17, CCNL1, CCR10, CCS, CD180, CDC25A, CDK12, CELSR2, CELSR3, CFAP276, CFAP45, CFAP58, CFL1, CHD3, CIB1, CLCC1, CLDN7, CLEC10A, CNPY4, CNTNAP1, CNTRL, CNTROB, COASY, COL17A1, COPS3, COPS6, COQ8A, CTSF, CTSW, CYB561D1, CYB5D1, CYP17A1, CYP4B1, DDIT3, DENND5A, DGAT2, DHRS13, DHX36, DHX37, DHX58, DIAPH1, DNAJC5, DOCK9, DOK7, DPP3, DRC3, DRG2, DVL2, EEF1A2, EEF1AKMT3, EFCAB14, EFEMP2, EHBP1L1, EIF2B2, EIF3B, EIF5A, ELAPOR1, ELP5, EPHB4, ERAL1, ERBB2, ETFA, FAAH, FAAP20, FAM193A, FAM89B, FBXL20, FCF1, FCHSD1, FCRL6, FIBP, FLOT2, FOXO3B, GAL3ST4, GDPD5, GGTA1, GID4, GIGYF1, GIMAP6, GIT1, GNAI3, GNAT2, GPC2, GPR18, GRK4, GSDMA, GSDMB, GSN, GSTM1, GSTM2, GSTM3, GSTM4, GSTM5, GSTO1, GSTO2, GUK1, H2AC25, HBEGF, HCAR3, HDDC3, HMG20A, HP, HPD, HSD17B1, IBA57, IKZF3, INTS1, IPO7, IQGAP1, ISCA2, ISL2, ITPRIP, JUP, KCNK7, KCNMB4, KCTD11, KDM6B, KDM7A, KLHDC8B, KLHL27, KLHL35, LAMTOR4, LGALS9, LGALS9C, LRCH4, LRFN4, LRPAP1, LRRC41, LRRC43, LTBP2, LTBP3, LXN, LYRM9, LYZ, MAD1L1, MAFK, MAN2A2, MAP3K11, MAP4, MAST2, MAST4, MBD6, MBLAC1, MCF2L, MCM7, MED1, MED24, MEPCE, MICALL2, MIEN1, MKNK1, MLH3, MLX, MLXIP, MOB3C, MORN3, MOSPD3, MRM2, MRPL55, MUS81, MUTYH, MYO18A, NAA38, NAGLU, NASP, NBEAL2, NBR1, NDUFA2, NEMP1, NEURL4, NICN1, NME1, NME1-NME2, NME6, NOP14, NOS2, NOS3, NPC2, NRIP3, NSUN4, NT5C2, NT5C3B, NUDT1, NUFIP2, OASL, OBSCN, OPRL1, ORAI1, ORMDL3, P2RX4, P4HTM, PACS1, PARP12, PCCB, PCMTD2, PCNX3, PDZK1IP1, PEAK1, PEMT, PGAP3, PGF, PGM2L1, PHF19, PHF23, PIGM, PIGS, PIK3R3, PILRB, PIP4K2C, PLEKHH3, PLXNB1, POLA2, POLD3, POLDIP2, POMGNT1, PPDPF, PPP1R1B, PPP2R3A, PRC1, PRKCZ, PROCA1, PROX2, PRPF6, PSMC3IP, PSMD3, PSMG3, PSRC1, PSTPIP1, PVRIG, QRICH1, RAB14, RAB34, RAB3IP, RAI1, RASD1, RBMS2, RCCD1, RCE1, RCN2, RELL2, RGS12, RHOU, RIN1, RNASEH2C, RNF187, RNF34, RPS6KB2, RPS6KL1, RUNDC1, SAMD10, SARDH, SBF2, SCAP, SCAPER, SCARB1, SCYL1, SERPINH1, SF3B2, SFR1, SFXN2, SH3PXD2A, SHISA5, SHMT1, SIPA1, SLC12A9, SLC16A11, SLC25A45, SLC35A4, SLC37A3, SLC46A1, SLC68A1, SLC75A1, SLK, SMCR8, SNX32, SNX33, SNX8, SPATA20, SPDYC, SPINK8, SRA1, SREBF1, STAG3, STARD3, STARD4, STAT3, STAT5A, STAT5B, STAT6, STK33, STMN3, STN1, SUFU, SWAP70, TAF13, TAF6, TAF7, TAGLN2, TBXAS1, TCEA2, TESK2, THRA, TLCD1, TM9SF2, TMA7, TMED10, TMEM106A, TMEM167B, TMEM176A, TMEM176B, TMEM184A, TMEM41B, TMEM69, TMEM88, TMEM9B, TNFSF12, TNFSF13, TNIP2, TOB1, TOP3A, TOP6BL, TPD52L2, TRAPPC14, TREX1, TRIM11, TRIM4, TRIM66, TRIM8, TSC22D4, TSPAN3, UBAC2, UBE2Q2, UCKL1, UFSP1, UNC45A, UQCRH, UTP18, UVRAG, VAT1, VEPH1, VPS33B, VSIG8, WBP1L, WDR47, WDR6, WEE1, WNT11, XRRA1, YEATS4, YIF1A, ZBTB46, ZCWPW1, ZFHX3, ZGPAT, ZKSCAN1, ZMAT2, ZNF143, ZNF385C, ZNF512B, ZNF589, ZNF624, ZSCAN21, ZSWIM7
Column: 41467_2022_33093_MOESM4_ESM.xlsx-Suppl_Data_8-Unnamed_17
Caption: the ARIC study cohorts (1897 AA and 758 EA participants). Approximately 66% (4912/7422), 84% (**3**)  Supplementary Data 1-9

Genes (1338): AANAT, ABCA4, ABCF3, ABHD15, ABHD16A, ABHD16B, ABHD17C, ABHD4, ABRAXAS1, ACACB, ACAP1, ACAP2, ACOT7, ACOX2, ACTG1, ADAM11, ADAM19, ADAMTS2, ADAP1, ADCY9, ADGRA2, ADGRG1, ADIPOQ, ADM5, ADORA2B, ADRA1B, AEBP1, AGAP2, AGRN, AHDC1, AHNAK2, AJM1, AK7, AKNA, AKNAD1, ALDH1A3, ALX3, AMOTL1, AMOTL2, ANKDD1A, ANKRD11, ANKRD28, ANKRD29, ANKRD34A, ANKRD44, ANKRD52, ANKS3, ANO8, ANP32B, ANTXR2, AP2A2, APCDD1, APOE, AQP5, ARAP1, ARG2, ARHGAP27, ARHGAP35, ARHGEF10, ARHGEF12, ARHGEF16, ARHGEF17, ARHGEF19, ARHGEF35, ARHGEF5, ARID3A, ARID5A, ARL4C, ARNT2, ARX, AS3MT, ASAP1, ASB2, ASCL2, ASPSCR1, ATF3, ATG16L2, ATOSA, ATOX1, ATP10A, ATP5MC2, ATP6V0D1, ATP6V0E1, ATP9A, ATXN7L1, AVP, AVPR1B, B3GALT4, B3GLCT, B4GALT5, B4GALT7, BAHCC1, BCAT1, BCL3, BCL6, BCL7B, BCL7C, BCL9L, BCO1, BEGAIN, BEST4, BGLAP, BHLHE41, BICDL2, BICRA, BIK, BLTP2, BLVRA, BMAL2, BMI1, BMP2, BMP6, BMPR1A, BMPR1B, BRD2, BRF1, BSPRY, BTBD18, BTBD19, BTBD2, BTBD8, BTG2, C12orf43, C15orf61, C1GALT1, C1QL1, C1QTNF4, C1R, C1orf21, C1orf216, C2CD2, C3orf52, C5AR2, C8orf58, CABLES1, CABP1, CABP4, CACHD1, CACNA1E, CACNA2D1, CACNB3, CALB1, CALCB, CALHM3, CAMTA1, CAPG, CAPN8, CAPZB, CARD11, CARMIL2, CARS2, CASC3, CAVIN1, CBARP, CBLN4, CBR3, CBR4, CBX7, CCDC102B, CCDC134, CCDC6, CCDC85C, CCDC88B, CCDC88C, CCDC92, CCDC93, CCDC9B, CCN2, CCNF, CCNH, CCSER1, CD248, CD300E, CD48, CD7, CD72, CD9, CDC14B, CDC42BPB, CDC42BPG, CDC42EP4, CDH1, CDH11, CDH2, CDIP1, CDK19, CDK3, CDK4, CEBPE, CEL, CELF1, CEP112, CERS4, CFAP20DC, CFAP45, CFAP73, CFAP77, CFAP92, CFDP1, CGB8, CGN, CHD1L, CHD5, CHD6, CHMP4C, CHN2, CHRNA5, CHST1, CHST12, CHST3, CIBAR1, CILP, CIMIP6, CKAP2L, CLDN15, CLEC3B, CLIC1, CLIC3, CLMP, CLPTM1L, CLRN2, CLU, CMIP, CMTM2, CMTM8, CMYA5, CNKSR3, CNTNAP1, COL15A1, COL18A1, COL1A1, COL23A1, COL26A1, COL5A1, COL8A2, COL9A2, COMTD1, CORIN, CPA2, CPEB4, CPLANE1, CPN2, CPNE2, CPNE3, CPNE5, CPQ, CRB2, CREB5, CRHBP, CRIM1, CROCC, CRTAC1, CRYBA4, CSAD, CSMD1, CSRNP2, CTDSP2, CTDSPL2, CTTNBP2, CUEDC1, CUL5, CX3CL1, CXCL5, CYP1B1, CYP26B1, CYP4F12, CYP4F22, CYSTM1, DAB2IP, DAPP1, DBH, DCAF5, DCHS1, DCK, DCUN1D1, DDAH1, DDAH2, DDIT4, DDOST, DEFB124, DENND5A, DENND5B, DGKA, DGKD, DGKE, DHCR24, DHH, DHRS11, DHRS3, DLC1, DMRT3, DMTN, DNAI2, DNER, DNHD1, DOCK10, DOCK3, DOCK5, DOCK6, DPF2, DPF3, DPP4, DRC1, DSCAML1, DTD1, DUSP16, DUSP2, DUSP5, DUSP7, DYNC2I1, EBF2, ECE1, EEF1A2, EFCAB11, EFEMP2, EFHC2, EFNB1, EGLN1, EGR2, EHD4, EIF3D, ELAPOR1, ELFN2, ELL3, ELMO1, ELOVL2, EMID1, EN1, ENO1, ENOX1, EPAS1, EPHX1, EPS15, ERGIC1, ERICH1, ERMP1, ERN1, ERRFI1, ESAM, ESPN, ESRP2, ETS2, ETV5, ETV6, EVC, EXOC6B, EZH1, F11R, F12, FAM110B, FAM131C, FAM163A, FAM169A, FAM171A2, FAM219B, FAM234B, FAM24A, FAM53B, FAM8A1, FAM91A1, FARS2, FAT3, FAXDC2, FBN1, FBRSL1, FBXL18, FBXL7, FBXO17, FBXO27, FBXW9, FCGBP, FER, FEV, FGF18, FGF2, FGF20, FGF9, FHOD3, FITM2, FJX1, FLI1, FLOT1, FLRT2, FLT1, FLT3, FMNL1, FNDC5, FNIP2, FOS, FOSL1, FOXD4, FOXG1, FOXI2, FOXK1, FOXP1, FRS3, FRY, FSTL1, FZD5, G2E3, GABARAP, GABRG3, GAK, GAL3ST2, GALK1, GALNT2, GALNT6, GAS7, GASK1A, GATA3, GBGT1, GCNT3, GDF11, GDPD5, GFOD1, GFRA3, GIPR, GJD2, GJD3, GLI3, GLI4, GLIS3, GLS, GMDS, GMPR, GNA11, GNA12, GNA15, GNG13, GNG7, GNG8, GNPTAB, GOLGA3, GOLGA6A, GOLGA8B, GOLIM4, GP1BA, GP5, GP9, GPR142, GPR25, GPR37, GPR6, GPR65, GPR68, GPRC5C, GPX7, GRB10, GRB7, GRHL2, GRID2IP, GRIK5, GRIN2C, GRIN2D, GRK5, GSDMD, GSS, GSTA4, GSX2, GTF2H4, GUCY2D, GUSB, GYG1, HAAO, HAL, HAPLN3, HAPSTR1, HDAC4, HECA, HECW2, HELZ, HELZ2, HIC2, HIF3A, HINT2, HIP1, HLA-B, HLA-C, HLA-E, HLCS, HLX, HMG20B, HMGB1, HOXA10, HOXA4, HOXA7, HOXB2, HOXB3, HOXC8, HOXD9, HPCAL1, HRCT1, HS6ST1, HSD11B2, HSD17B1, HSD17B2, HSD17B8, HSPB6, HSPG2, ICAM5, ID3, IFI35, IFITM3, IFNL1, IFT172, IFT54, IGDCC3, IGDCC4, IGF1R, IGFBP4, IGSF9B, IKZF1, IL12A, IL17C, IL17REL, IL27RA, ILDR2, INPP5A, INTS15, IQGAP2, IQSEC1, IRF1, IRS1, IRS2, ISG20, ITGA2B, ITGAE, ITLN1, ITM2B, ITPKA, ITPKB, ITPKC, JAK1, JAK3, JARID2, JAZF1, JCAD, JMJD1C, KAZALD1, KBTBD12, KCMF1, KCNA5, KCNB2, KCNJ4, KCNK4, KCNN1, KCNS1, KCTD13, KCTD17, KCTD5, KDM1B, KDM6A, KIF19, KIF1B, KIF21A, KIF5A, KLF1, KLF11, KLF13, KLF14, KLHL15, KLHL17, KLHL26, KLHL29, KLHL30, KLHL42, KLHL6, KMT5A, KNDC1, KRT1, KRT2, KRT222, KRT7, KRT83, KRTAP5-11, L3MBTL4, LAG3, LAPTM5, LARGE2, LASP1, LCN6, LCT, LDB1, LDLRAP1, LETM1, LGALS7, LGALS7B, LGI3, LHFPL2, LIAT1, LIN9, LINGO3, LMO4, LMTK1, LOC728743, LOXL2, LOXL3, LPAR3, LPIN1, LPIN3, LPP, LRATD2, LRIG1, LRMDA, LRP3, LRP5, LRP6, LRRC1, LRRC56, LRRC71, LRRC8B, LRRFIP1, LRRK1, LRRN1, LRRN4, LSAMP, LSM4, LTBP1, LY6G5C, MACF1, MACROD1, MACROH2A1, MAD1L1, MAFA, MAFK, MAML3, MAN1C1, MAN2A2, MAP1A, MAP2, MAP3K13, MAP3K5, MAP3K6, MAP4K2, MAP6D1, MAP7, MAPK11, MAPKAPK3, MARCHF1, MAST1, MAST3, MATCAP1, MBOAT2, MCCC1, MCCD1, MCF2L2, MCM3, MCOLN3, MCPH1, MCTP1, MED12, MED12L, MED13L, METAP1D, METRNL, METTL24, MGARP, MGAT4C, MIDN, MIEF1, MIGA2, MLLT3, MLLT6, MLXIP, MMACHC, MMP11, MMP15, MMP28, MMRN2, MOB3A, MPL, MPP4, MRPL16, MRPL23, MSC, MSX1, MT2A, MTA1, MTA3, MTCH1, MTCL2, MTCL3, MTF1, MTHFD1L, MTSS1, MTSS2, MUC2, MUCL3, MVB12A, MXD4, MYBPHL, MYG1, MYH10, MYH6, MYLK4, MYO15A, MYO16, MYO3A, MYO7B, MYT1L, NADSYN1, NAGLU, NAV1, NBAS, NBEA, NDFIP1, NDST1, NDUFC1, NDUFC2, NDUFS5, NEIL1, NEURL1, NEURL1B, NEURL3, NFIX, NGFR, NHERF1, NHLRC4, NHSL3, NIBAN3, NIPSNAP1, NIT2, NKD1, NLRC5, NLRP6, NMBR, NME4, NMUR1, NOD1, NODAL, NOMO3, NOTCH4, NOTUM, NPAT, NPTXR, NR2E1, NR2F1, NR2F6, NR5A1, NRARP, NRBP2, NRL, NRM, NRSN2, NSUN7, NT5C, NT5C3B, NT5M, NTN1, NUAK1, NUDT18, NUDT8, NUP153, NUP93, NXPH4, NYAP1, NYNRIN, OAF, OBSCN, OLFML3, ONECUT3, OPLAH, OR6S1, OSBP, OSBPL6, OSBPL7, OTOP2, OTX1, OTX2, OXT, P2RX7, PACS1, PACSIN1, PAF1, PANK4, PAQR9, PARD3, PARP10, PARP6, PAX9, PBX1, PCCB, PCDH1, PCDH12, PCDHB13, PCDHB4, PCDHB9, PCGF3, PCNX3, PCOLCE, PCSK2, PDE1C, PDE4C, PDGFRB, PDLIM1, PDS5B, PDX1, PDXK, PDZD2, PDZD9, PEAR1, PEBP4, PELI2, PEX14, PEX5L, PEX6, PFKFB3, PFN3, PGAM1, PGAP3, PGAP4, PGLYRP2, PGLYRP4, PGS1, PHACTR1, PHETA2, PHGR1, PHLDA2, PHOX2B, PHYKPL, PI16, PI4KB, PIEZO1, PIGS, PIK3CD, PIK3R2, PINK1, PIP4K2A, PIP4K2B, PIP5K1B, PIP5K1C, PITPNA, PITX1, PIWIL3, PLA2G3, PLAAT4, PLCL2, PLD4, PLD6, PLEKHA6, PLEKHG2, PLEKHH1, PLK3, PLP2, PLPPR3, PLVAP, PLXNA1, PLXNA2, PLXNA4, PLXND1, PNMA8B, PNMT, PNPLA2, PNRC1, POFUT3, POLE, POLR1E, POLR2C, POM121, POMT2, POU2F3, POU3F1, PPARGC1B, PPFIBP2, PPM1F, PPM1H, PPP1R10, PPP1R13B, PPP1R14A, PPP1R14B, PPP1R16B, PPP1R27, PPP1R9B, PPP2R2A, PPP2R3A, PPP3CC, PPP6R2, PRCD, PRDM11, PRDM16, PRICKLE1, PRKCH, PRMT2IP, PROX1, PRPH, PRR15, PRR23A, PRR35, PRRT1, PRSS23, PRSS27, PRTFDC1, PRUNE2, PRXL2A, PSD, PSD3, PSMB10, PSTPIP2, PTDSS1, PTDSS2, PTGDR, PTGDR2, PTGDS, PTH1R, PTMS, PXDC1, PXK, PYROXD2, PYY, QTGAL, QTMAN, QTRT1, RAB15, RAB17, RAB33A, RAB3C, RAB40C, RAB6B, RABEP2, RADIL, RAI1, RALA, RANBP17, RARG, RASA3, RASAL1, RASD1, RASD2, RASGEF1C, RASSF2, RBM20, RBP4, RBPJL, RCAN2, RCBTB2, RCC2, RCN3, RCSD1, RDX, RENBP, REP15, RFLNA, RFX1, RGS14, RGS17, RHOBTB3, RHOD, RIC1, RILPL2, RINT1, RIPOR1, RMND5B, RND2, RNF11, RNF112, RNF144A, RNF144B, RNF166, RNF183, RNF208, RNF215, RNF217, RNF220, RNFT1, ROBO1, ROBO4, ROCK2, ROR2, RP1L1, RPH3AL, RPL35, RPS15, RPS4X, RPS6KL1, RSBN1L, RSPH1, RSPH9, RSPO3, RUNX1, RUNX3, RXRA, RXRB, S100A10, S1PR1, SAC3D1, SACS, SALL4, SAMD11, SAMD14, SAMHD1, SBK1, SCAP, SCARA5, SCGN, SCMH1, SCRT2, SCUBE3, SDC3, SDK2, SEC31B, SELENOM, SEMA3G, SEMA4C, SEMA4F, SEMA6B, SEPTIN5, SEPTIN9, SERGEF, SERP2, SERTAD2, SETD7, SF3B5, SFN, SFRP2, SFSWAP, SFXN5, SGF29, SH2D3A, SH3BP5L, SH3PXD2A, SH3PXD2B, SH3RF3, SH3TC1, SH3TC2, SHB, SHROOM2, SIGLEC15, SIN3B, SIX1, SIX5, SKAP2, SKI, SLC12A7, SLC12A8, SLC16A11, SLC16A7, SLC20A2, SLC22A23, SLC25A15, SLC25A20, SLC25A28, SLC25A30, SLC25A33, SLC26A2, SLC27A1, SLC27A3, SLC34A3, SLC35D1, SLC35F3, SLC37A1, SLC38A2, SLC40A1, SLC41A1, SLC41A2, SLC43A1, SLC43A2, SLC44A4, SLC45A3, SLC4A1, SLC4A9, SLC51B, SLC68A1, SLC9A7, SLC9B2, SLC9C1, SLCO4A1, SLFN12L, SLIT1, SLIT3, SMC1B, SMG9, SMIM3, SMO, SMOX, SMURF2, SMYD2, SMYD5, SNAI3, SND1, SNED1, SNX25, SNX30, SNX4, SNX8, SNX9, SOCS1, SOCS3, SOCS6, SORCS3, SORT1, SOX15, SOX17, SOX18, SOX7, SP4, SP6, SPAG17, SPAG4, SPATS1, SPEG, SPINDOC, SPIRE2, SPNS2, SPR, SPTB, SPTBN5, SPX, SRCIN1, SRGN, SRPRB, SRRM3, SSC4D, SSR1, ST3GAL2, STAB1, STARD10, STC2, STIMATE, STK11IP, STK3, STK32C, STUM, STX1B, SUSD6, SYCN, SYDE2, SYNGAP1, SYNJ2, SYNPR, SYT10, SYT6, SYTL3, TAC3, TACC3, TAF10, TAF9B, TAFA1, TBC1D1, TBC1D16, TBC1D21, TBC1D24, TBCD, TBK1, TBKBP1, TBX10, TBX18, TBX21, TBX6, TCEAL5, TCEANC2, TCF15, TCN2, TDRP, TECPR2, TFAP2D, TFAP2E, TGOLN2, THAP2, THAP3, THSD7A, TIE1, TINAGL1, TLE2, TLN2, TLR5, TM6SF2, TM7SF3, TMCC2, TMED1, TMEM117, TMEM120B, TMEM132E, TMEM145, TMEM163, TMEM184A, TMEM190, TMEM200B, TMEM220, TMEM256, TMEM35A, TMEM37, TMEM39B, TMEM45B, TMT1A, TMX1, TNFRSF1B, TNK1, TNN, TNNC2, TNR, TNRC18, TNS1, TNS3, TNXB, TOR4A, TPM4, TRABD, TRADD, TRAF1, TRAF3IP3, TRAIP, TRAK2, TRAM1, TRAP1, TRIM11, TRIM15, TRIM27, TRIM31, TRIM50, TRIM72, TRIO, TRPM5, TRPS1, TRRAP, TSC22D1, TSKU, TSLIG3A, TSPAN2, TSPAN5, TTBK1, TTBK2, TTC33, TTC7B, TTF1, TTI1, TUBA8, TUBB, TULP1, TVP23A, TXNRD1, UBASH3B, UBC, UBE2D1, UBE2QL1, UBE4A, UBR5, ULBP1, ULK3, UNC13A, UNC13D, UNK, UNKL, UPF1, UQCC4, UQCRFS1, UROD, USB1, USP10, USP18, USP22, USP28, USP42, USP48, USP7, UST, UTP25, VARS1, VAV1, VPS18, VTI1A, VTI1B, VWA3B, VWA5B2, VWA7, VWCE, VWDE, VWF, WASHC4, WDR38, WDR48, WDR70, WLS, WNK1, WNT10A, WNT11, WNT4, XKR5, XKR6, XKR8, XXYLT1, XYLT1, YJEFN3, YPEL1, YPEL4, YTHDF1, ZBED3, ZBTB12, ZBTB42, ZBTB46, ZBTB47, ZBTB7B, ZC3H3, ZC3HAV1L, ZCCHC14, ZCWPW1, ZDHHC1, ZDHHC23, ZFAND3, ZFHX3, ZFPM1, ZFPM2, ZFR, ZGLP1, ZHX2, ZMIZ1, ZMYND10, ZNF251, ZNF267, ZNF280B, ZNF341, ZNF366, ZNF423, ZNF433, ZNF48, ZNF487, ZNF496, ZNF513, ZNF517, ZNF536, ZNF575, ZNF608, ZNF609, ZNF628, ZNF658, ZNF703, ZNF710, ZNF740, ZNF76, ZNF783, ZNF791, ZNF792, ZNF827, ZNF853, ZNHIT2, ZNRF1, ZNRF2, ZSCAN25, ZSWIM4
Column: 41467_2022_33093_MOESM4_ESM.xlsx-Suppl_Data_9-Unnamed_17
Caption: the ARIC study cohorts (1897 AA and 758 EA participants). Approximately 66% (4912/7422), 84% (**3**)  Supplementary Data 1-9

Paper: PMC9468335 (part 3 of 3)
